Gene lists read by software from the paper's tables and supplementary files (Rummagene). Names were converted to human gene symbols, whatever the organism studied; row order is not kept.

Genes (38): ACBD7, CA2, CACNB3, CD248, CERCAM, COQ5, CTNNAL1, DCLRE1A, EDAR, ESAM, FCRL6, FXN, GAL3ST4, GCNT4, HNRNPC, IDS, KLHL35, LRRN1, NOG, RFESD, RIBC2, SEC14L2, SELPLG, SERF1A, SERPINE2, SLC7A14, SLC8A1, SPEM2, SYNDIG1, SYT14, TAFA5, TGM6, TMEM50B, TP53TG3, TUBB1, VSTM1, ZNF713, ZNRF3
Column: pone.0254344.s003.xlsx-merged-Unnamed_3
Caption: were compared to whole-genome screening results from our earlier conducted male baboon study [19] (**S2 Table**)  Comparison between screening results of Baboon microarray screening results (middle column, three time points (7, 28 and 75–106 days after irradiation) and NGS screening results from Macaca mulatta (right column, 60 days after irradiation) with validated genes of the Baboon and Macaca mulatta experiment.Data is sorted by successful inter-species validation (14/41), no inter-species validation (23/41) and inverse inter-species validation (4/41). Successfully validated time points are shown in bold.(XLSX)  Click here for additional data file

Genes (61): ABO, ACOD1, ACSM4, ACTA1, ADAMDEC1, AIRE, ALPL, ALX3, CA13, CACNA1B, CALML3, CCDC149, CCDC70, CHD5, CHI3L1, CLTCL1, COL1A2, COL6A1, DYSF, ENTPD3, EPX, FAM167B, FBP2, FZD7, GJB3, GPRIN2, HP, HSD17B13, IL5, IRX3, KCNC3, KCTD15, LCN2, LRP2, LRRC66, LY6D, MMP8, MYL11, NAPSA, NDUFA1, NHLH1, NIM1K, NPTX2, NR2E1, PGLYRP1, PIWIL2, PLEKHH2, PON3, PRG2, PROK2, RNASE1, RNF207, RYR2, SEMA6D, SLC22A4, SLFN11, STYXL1, TBX18, TLE6, ULBP3, WNK2
Column: pone.0254344.s002.xlsx-1_2_3_4_VS_down_fc-5-Feature_ID
Caption: high throughput qRT-PCR platform for quantification of our 37 candidate genes employing TaqMan chemistry (**S1 Table**)  Overview of 37 TaqMan assays used for validation of screening results (NGS).Gene numbers and fold-changes (first number represents male and second number female fold-changes) and sexes are presented.(XLSX)  Click here for additional data file

Genes (37): ADAMDEC1, AK4, ARHGEF16, CADM2, CD248, CXCL10, EDAR, FZD10, GAL3ST4, GCNT4, GPR4, HBG2, HPGD, HTRA1, IFI27, IFIT1, IL33R, KLHDC7B, KLHL4, KNDC1, LINGO2, LRRN1, MYO1B, NAPSA, NOG, PLA1A, PLCH2, PRRT1, RIPK4, RP1L1, RSAD2, SECTM1, SIAH3, SYT14, TAFA5, TRARG1, TRPV1
Column: pone.0254344.s002.xlsx--Unnamed_2

Genes (8): CD248, EDAR, GAL3ST4, GCNT4, LRRN1, NOG, SYT14, TAFA5
Column: pone.0254344.s004.xlsx-Tabelle1-Supplemental_table_3_Majewski_et_al
Caption: proteins involved e.g. in chemokine/cytokine function (FAM19A5, NOG) and extracellular matrix function (CD248, GCNT4) (**S3 Table**)  Annotation of nine most promising genes for discrimination of post- from pre-exposure samples.A summary of the currently known function is given. Results for a Pubmed search (http://www.pubmed.gov) for “gene name” + “radiation” are given.(XLSX)  Click here for additional data file

Paper: PMC8294544
